Gene lists read by software from the paper's tables and supplementary files (Rummagene). Names were converted to human gene symbols, whatever the organism studied; row order is not kept.

Genes (19): MUC12, MUC1, MUC5AC, MUC7, MUC15, MUC13, MUC16, MUC17, MUC3B, MUC19, MUC6, MUC2, MUC4, MUC21, MUC22, MUC5B, MUC3A, MUC20, MUC8
Column: v1.xml-Table_1-Gene_Symbol

Genes (11): MUC16, MUC22, MUC21, MUC3A, MUC13, MUC15, MUC1, MUC12, MUC20, MUC17, MUC4
Column: v1.xml-Table_2-Symbol; v1.xml-Table_4-Symbol

Genes (10): MUC13, MUC15, MUC20, MUC16, MUC17, MUC4, MUC21, MUC22, MUC12, MUC1
Column: v1.xml-Table_5-Human

Genes (9): MUC22, MUC20, MUC4, MUC16, MUC17, MUC12, MUC13, MUC21, MUC15
Column: v1.xml-Table_6-Human

Paper: PMC10276350
